Paper: PMC12631847 (part 5 of 6)
Gene lists read by software from the paper's tables and supplementary files (Rummagene). Names were converted to human gene symbols, whatever the organism studied; row order is not kept.

Column: ADVS-12-e02269-s004.xlsx-Sheet1-Unnamed_1
Genes (828): A2M ACADM ACAT1 ACKR3 ACOT9 ACP1 ACSL4 ACSS1 ACTA2 ACTB ACTG1 ACTG2 ACTR10 ACTR3 ADCY6 ADH1A ADM ADSS2 AGO2 AGRN AIDA AIF1 AKAP8L AKR1B1 AKR1C4 ALDH1A1 ALDOA ALDOB ALOX5AP AMD1 ANG ANGPTL2 ANKRD36B ANXA1 ANXA2 AP1S1 AP1S2 AP3S1 APOD APP AR ARF4 ARFGAP1 ARHGAP39 ARID4B ARL4A ARMCX1 ARMCX6 ARPC3 ARPC4 ASAH1 ASAP1 ATF3 ATP5F1C ATP5PB ATP5PO ATP6V0E1 B2M B3GNT2 BAG6 BMPR1B BORCS7 BRD3 BRK1 BSG BTBD1 BZW1 C12orf75 C1R C1S C3 C4B C5orf46 CACYBP CALD1 CAMSAP3 CARS1 CASP4 CASZ1 CAT CAV1 CAV2 CCDC80 CCL15 CCL2 CCL3 CCL3L3 CCL4 CCL4L2 CCN1 CCN2 CCN5 CCNC CCNDBP1 CCNG1 CCNG2 CCNH CCT7 CCZ1 CD151 CD163 CD36 CD48 CD52 CD55 CD58 CD69 CD9 CDC20 CDH11 CDKN1B CDRT4 CDV3 CEMIP CEP15 CERS4 CERS6 CFD CFH CGRRF1 CH25H CHD8 CHMP5 CHTF18 CIAO2A CIDEC CILP CITED2 CKS1B CLDN11 CLIC4 CLIC6 CLN3 CLPTM1 CLUH CMTM1 CNBP CNIH1 CNIH4 CNPY2 CNST CNTN1 COL10A1 COL11A1 COL12A1 COL14A1 COL1A2 COL3A1 COL5A2 COL6A3 COL8A2 COLEC12 COMMD10 COMMD6 COMMD8 COPS4 COPS8 COX7A1 CPA3 CPE CPQ CPVL CREB1 CREG1 CRIM1 CRISPLD2 CRTAP CSRP2 CTHRC1 CTNNB1 CTSG CTSK CTSL CTSO CX3CR1 CXCL12 CXCL14 CXCL8 CXCR4 CYB5A CYBB CYP1B1 D2HGDH DAD1 DBI DCDC1 DCN DCTPP1 DDR1 DDX39B DDX47 DENND10 DENND1B DIO2 DISC1 DKK3 DLC1 DLD DLGAP4 DNAJB6 DPM1 DPP9 DPT DPYD DPYSL2 DPYSL3 DR1 DSE DUSP1 DYNC2LI1 DYRK2 ECM2 ECRG4 EEF1A1 EEF1B2 EEF1G EFEMP1 EGR1 EGR2 EIF1AX EIF1B EIF3M EIF4A1 EIF4E EIF4G2 EIF4H ELOVL5 EMC6 EMP1 EMP3 ENPP2 ENSA ENTPD5 EPDR1 EPSTI1 ESD ETFA EVI2A EVI2B EXOSC10 EZR F13A1 FABP4 FABP5 FAIM FAM162A FAM89A FAP FAR1 FAT1 FBLN1 FBLN2 FBXL6 FBXO32 FCER1A FCER1G FCGR2A FGFR3 FGL2 FHL2 FICD FILIP1L FKBP3 FMO1 FNDC1 FNDC3A FNTA FOLR2 FOS FOSB FRG1 FRZB FSTL1 FTH1 FURIN G3BP2 GABARAPL2 GADD45A GALNT1 GAS1 GASK1B GBP1 GEM GET1 GFOD1 GGH GJA1 GJB2 GLIPR1 GLRX3 GLT8D2 GNA11 GNG10 GNG11 GNG12 GOT2 GPHRA GPNMB GPR137B GPR183 GPR34 GPX7 GPX8 GREM1 GRIA2 GRP GSK3B GSN GYPC H2AC25 H2AC6 H2AX H3-5 HAT1 HBA2 HBB HEBP2 HERPUD1 HIF1A HIKESHI HLA-DPA1 HLA-DQA1 HLA-DRA HM13 HMGB1 HMGN1 HMGN2 HNMT HNRNPA1 HNRNPA1L2 HOOK1 HOPX HOXB2 HPGD HPN HSD17B11 HSD17B6 HSPA8 HTR2B HTRA1 HYOU1 ID2 ID3 IER3IP1 IFI16 IFT122 IGF1 IGFBP6 IGFBP7 IGLL1 ILF3 ILRUN INPPL1 INTS1 ISCA1 ISG15 ISM1 ISY1 ITGB1 ITM2A ITM2B JADE2 JAK1 JAZF1 JCHAIN JUN JUP KDELR3 KIF20A KIFC1 KIFC2 KIT KLF4 KLF6 KLHL20 KLRB1 KMT2C KPNA2 KRT14 KRT17 KRT6B LAMA2 LAMB1 LAMP2 LDHB LEPR LETM1 LGALS1 LGALS3 LGMN LHFPL6 LIPA LMBR1 LMBRD1 LOX LPL LRRC17 LSM3 LTAP1 LUM LXN LY96 LYPLAL1 LYZ LZTS3 MAFB MAMDC2 MAP2K2 MAPK8IP3 MARCHF6 MARCKS MARK2 MATN3 MBD6 MBNL2 MCL1 MCTS1 MCUB ME2 MECP2 METTL5 MFAP4 MFAP5 MGAT2 MGP MGST1 MGST3 MICAL2 MKNK2 MMADHC MMD MMP13 MMP7 MNDA MOB4 MORF4L1 MORF4L2 MRPL2 MRPL20 MRPL33 MRPL39 MRPL45 MRPS28 MRPS35 MS4A6A MSL3 MSMO1 MSR1 MSRB3 MT1X MTCL2 MTPN MX1 MYC MYLK NACA NAT1 NCK1 NDN NDUFS4 NEDD4L NET1 NFAT5 NFE2L2 NFKBIZ NGDN NINJ2 NMD3 NME7 NNMT NPIPB15 NPIPB3 NPTN NTAN1 NUMA1 NUP188 OAT OGDH OGN OMD OPN3 OSBPL8 OSTC OTUB1 PA2G4 PALLD PAPSS1 PARP8 PCDH17 PCDH18 PCNA PDCD10 PDGFB PDGFC PDGFRA PDGFRL PDK4 PFN2 PGAM1 PGAM4 PGK1 PHKA2 PHYH PIGF PIGY PIP PIP5K1A PJA1 PLAC9 PLAU PLAUR PLEKHF2 PLIN2 PLOD2 PLPP1 PLPP3 PLPP4 PLS3 PLSCR4 PLVAP PLXNA3 PLXNB1 PML PMP22 PMPCA PNPLA7 PODN POLR2J2 POLRMT POSTN POU2F1 PPA2 PPCS PPIA PPIAL4A PPIC PPP2CB PPP2R3C PRC1 PRDX3 PRNP PROS1 PRRC2A PRRX1 PSMA1 PSMA6 PSMC1 PSMC4 PSMD10 PSMD6 PSMD7 PSMG1 PTGER4 PTGES3 PTGR1 PTHLH PTMA PTP4A2 PTS PYGO2 RAB26 RAB32 RABL3 RAD9A RARA RARRES1 RARRES2 RASD1 RASEF RBBP4 RBIS RBM4 RBM7 RDH13 RECK RECQL4 RECQL5 REXO2 RGCC RGL2 RGS1 RGS2 RHBDD2 RHEB RIN2 RNASE1 RNASE6 RNF144A RNF145 RNF31 RNFT1 RPL10 RPL10A RPL13A RPL17 RPL18A RPL21 RPL22 RPL23 RPL23A RPL26 RPL36A RPL36AL RPL37A RPL39L RPL7 RPL9 RPLP0 RPLP1 RPS11 RPS12 RPS15A RPS17 RPS21 RPS23 RPS25 RPS26 RPS27A RPS3A RPS5 RPS7 RPSA RRBP1 RTCA RTRAF S100A10 S100A4 S100A9 SAC3D1 SACK1H SAP30 SBDS SCUBE2 SDC4 SDCBP SDHAF3 SDHD SEC11C SEC16A SEC23B SEC24D SELENOP SEMA3C SEMA3F SEPTIN11 SEPTIN7 SERPINE2 SERPINF1 SETBP1 SETD1A SFRP1 SFRP2 SFRP4 SFT2D1 SGCE SGK1 SGSH SH3BGRL SH3GLB2 SHISA2 SIN3A SKIC2 SLC12A2 SLC25A24 SLC25A5 SLC35D4 SLC66A3 SLCO2B1 SLFN11 SLX4IP SMG7 SNAI2 SNAP23 SNCA SNRPN SNX2 SNX29 SNX3 SNX5 SNX7 SPARCL1 SPATS2L SPCS2 SPDEF SPG21 SPIRE2 SPON1 SPP1 SPRY1 SPRY2 SPTLC1 SRGAP1 SRGN SRP14 SRP9 SRPX SSPN SSR2 STARD13 STAT1 STEAP1 STK36 STOM STX7 STX8 SUCLA2 SUGCT SULF1 SUMO2 SVEP1 SYF2 SYPL1 SYT13 SYTL2 TACC2 TAGLN TAOK1 TAOK2 TAPBP TBC1D22B TBC1D9 TCEA1 TCEAL1 TCIM TCP1 TCTN3 TDG TFF1 TGFBR2 THAP1 THBS1 THBS2 THBS4 THOC3 THOP1 TIMP2 TIMP3 TIPRL TLR7 TM2D1 TM9SF2 TMED10 TMEM119 TMEM126A TMEM126B TMEM14A TMEM14B TMEM14C TMEM167A TMEM45A TMEM94 TMEM98 TNC TNFAIP6 TNK2 TNPO3 TNRC6A TOP2A TPI1 TPM1 TPM3 TPRKB TPSAB1 TPT1 TRA TRAF2 TRAPPC9 TRMT112 TROAP TSC22D1 TSPAN13 TSPAN3 TSPO TTC14 TUBA1A TUBB3 TUBB6 TUSC3 TWSG1 TXNDC5 TXNIP TYROBP UBA1 UBA3 UBB UBE2C UBE2E1 UBE2E3 UBE2G1 UBE2L6 UGGT1 UGP2 UPF1 UQCRC2 VAMP5 VARS2 VBP1 VCAN VIM VKORC1 VPS13C VPS25 VPS26C VPS29 VTCN1 WIPF1 WLS WNK4 WTAP XAB2 YAP1 YBX1 YBX3 YEATS4 YME1L1 YY1 ZBTB40 ZBTB43 ZFAND6 ZFP36 ZFP36L1 ZFP36L2 ZNF148 ZNF493 ZNF641 ZNF76 ZNF827 ZNHIT3

Column: ADVS-12-e02269-s004.xlsx-Sheet2-TBC1D22A_Upper_quintile_vs_TBC1D22A_Lower_quintile_METABRIC_dataset
Genes (7): ALDOA BMPR1B CST5 CTHRC1 PROM1 RPL9 TBC1D22A

Column: ADVS-12-e02269-s004.xlsx-Sheet2-Unnamed_1
Genes (8): ALDOA BMPR1B CST5 CTHRC1 FNDC3A PROM1 RPL9 TBC1D22A

Column: ADVS-12-e02269-s004.xlsx-Sheet4-Unnamed_1
Genes (171): ACSS1 ADCY6 AGO2 AGRN AKAP8L ALDOB ANKRD36B AR ARFGAP1 ARHGAP39 ARID4B ASAP1 BAG6 BMPR1B BRD3 BSG CAMSAP3 CARS1 CASZ1 CDC20 CERS4 CERS6 CHD8 CHTF18 CLN3 CLPTM1 CLUH CNST CREB1 D2HGDH DCDC1 DDR1 DDX39B DENND1B DLC1 DLGAP4 DPP9 DYRK2 ENTPD5 EZR FAR1 FBXL6 FGFR3 FICD FURIN GFOD1 GNA11 GOT2 GRIA2 GSK3B H2AX HOOK1 HPN HYOU1 IFT122 ILF3 ILRUN INPPL1 INTS1 ISG15 JADE2 JUP KIF20A KIFC1 KIFC2 KMT2C LETM1 LZTS3 MAP2K2 MAPK8IP3 MARCHF6 MARK2 MBD6 MECP2 MICAL2 MKNK2 MRPL2 MSL3 MTCL2 MX1 NEDD4L NFAT5 NFKBIZ NPIPB15 NPIPB3 NUMA1 NUP188 OGDH OTUB1 PA2G4 PCDH17 PDGFB PHKA2 PLVAP PLXNA3 PLXNB1 PML PMPCA PNPLA7 POLRMT POU2F1 PRC1 PRRC2A PTP4A2 PYGO2 RAB26 RAD9A RARA RASEF RDH13 RECQL4 RECQL5 RGL2 RHBDD2 RNF31 RRBP1 SAC3D1 SACK1H SCUBE2 SDC4 SEC16A SEMA3F SETBP1 SETD1A SGSH SH3GLB2 SIN3A SKIC2 SLC35D4 SLX4IP SMG7 SNX29 SPDEF SPIRE2 SRGAP1 STARD13 STAT1 STK36 SYT13 SYTL2 TACC2 TAOK1 TAOK2 TAPBP TDG TFF1 THOP1 TMEM94 TNK2 TNPO3 TNRC6A TOP2A TRAF2 TRAPPC9 TROAP TTC14 UBA1 UBE2C UGGT1 UPF1 VARS2 VPS13C WNK4 XAB2 ZBTB40 ZBTB43 ZNF148 ZNF493 ZNF641 ZNF76 ZNF827

Column: ADVS-12-e02269-s004.xlsx-Sheet4-Unnamed_2
Genes (1831): AADAT AAGAB AARSD1 AASS ABCA1 ABCB1 ABCB4 ABCC6 ABCD2 ABCG2 ABHD2 ACACB ACAD8 ACADL ACADS ACCS ACOX2 ACTRT3 ACVR1C ACVR2A ACYP2 ADAM22 ADAM23 ADAMTS18 ADAMTS19 ADAMTS20 ADAMTSL5 ADAP2 ADD2 ADD3 ADGRB3 ADGRE5 ADGRG1 ADGRG6 ADISSP ADPRHL1 ADSS1 AFDN AFG1L AFMID AGO1 AGPS AHSA1 AIF1L AK7 AKAP12 AKAP19 AKAP6 AKAP7 AKAP9 AKNAD1 ALDH1A2 ALDH5A1 ALG10 ALG10B ALKBH1 ALKBH8 ALS2CL AMIGO2 AMPD3 ANAPC1 ANAPC13 ANAPC4 ANGEL1 ANGPT1 ANK3 ANKAR ANKRD1 ANKRD18A ANKRD18B ANKRD20A1 ANKRD23 ANKRD42 ANKRD6 ANKRD62 ANKRD7 ANO3 ANO4 ANXA8 ANXA9 AOX1 AP1M2 AP1S3 APBA2 APBB2 APOBEC2 APOBEC3C APOBEC3D APOC1 ARAP2 ARAP3 ARHGAP11A ARHGAP11B ARHGAP22 ARHGAP26 ARHGAP27 ARHGAP28 ARHGAP4 ARHGEF16 ARHGEF26 ARHGEF37 ARHGEF5 ARHGEF6 ARID2 ARID3B ARL14 ARL17A ARL5A ARL6IP6 ARMC8 ARRB1 ARSI ART4 ARVCF ASB3 ASB4 ASMT ASPH ASPRV1 ASRGL1 ASXL3 ATAD5 ATE1 ATOSA ATP10D ATP13A3 ATP1A3 ATP1B1 ATP2C2 ATP5MJ ATP8A1 ATP9B ATXN3L AXL B3GNT3 B4GALT6 B9D2 BAAT BAIAP2 BAIAP2L1 BARHL2 BAZ2B BBS10 BCL7A BEGAIN BEND7 BEST3 BEX1 BEX2 BEX3 BEX4 BEX5 BHLHE41 BICDL1 BIK BIRC3 BLID BLM BMAL2 BMERB1 BMP8A BMP8B BNC1 BOLA2B BOLA3 BOLL BORCS5 BPTF BRIP1 BRME1 BRWD3 BSPRY BTG4 BTNL9 BUB1 BZW1 C11orf65 C11orf91 C12orf56 C12orf60 C19orf47 C1GALT1C1L C1orf141 C1orf162 C22orf39 C2CD5 C2orf15 C4orf36 C6orf118 C6orf120 C9orf43 CA1 CA13 CA2 CA3 CACNA1A CACNA1B CACNA2D1 CACNB4 CACNG6 CACNG8 CADPS2 CALCRL CALHM4 CAMKK1 CAMKMT CAMKV CARNMT1 CASTOR2 CATSPER1 CBLN2 CCDC137 CCDC148 CCDC157 CCDC163 CCDC17 CCDC182 CCDC39 CCDC68 CCDC69 CCDC74A CCDC74B CCDC77 CCDC8 CCDC85A CCDC85C CCDC88C CCDC93 CCDC9B CCL28 CCNB3 CCND1 CCND2 CCNDBP1 CCNJL CCNK CCNO CCNT2 CD163L1 CD200 CD40 CDAN1 CDC14A CDC14B CDC25A CDC45 CDC6 CDCA4 CDCA7L CDIN1 CDK10 CDK14 CDK6 CDKL2 CDO1 CDSN CDT1 CELF5 CEMIP CENPN CEP126 CEP128 CEP131 CEP152 CERKL CERS4 CFAP206 CFAP20DC CFAP251 CFAP263 CFAP418 CFAP57 CFAP68 CFAP69 CFAP70 CFAP91 CFHR3 CGN CGNL1 CHAC2 CHCHD10 CHD5 CHGB CHMP4C CHN2 CHRFAM7A CHRM5 CHRNA3 CHRNA7 CHST14 CHST7 CHSY3 CIMIP7 CINP CKAP2L CKB CKMT1A CKMT1B CLDN10 CLDN12 CLDN15 CLDN18 CLDN20 CLEC11A CLEC18A CLEC2B CLGN CLK1 CLSPN CLTRN CLVS1 CLVS2 CMTM4 CMTM8 CNBD2 CNGA1 CNIH3 CNKSR2 CNNM1 CNNM3 CNOT11 CNR1 CNTN1 CNTNAP3B COCH COIL COL10A1 COL17A1 COL25A1 COL27A1 COL7A1 COMMD8 COQ6 CORIN CORO2B COX17 COX7B2 CPEB1 CPED1 CPM CPNE7 CPNE8 CPOX CPVL CRACR2B CREG1 CREG2 CRH CRIP1 CROT CRYBG1 CRYGS CSAD CSAG1 CSAG2 CSAG3 CSMD1 CSRNP3 CSTF2 CT45A1 CT45A3 CT45A5 CTAG1B CTAGE4 CTAGE8 CTCFL CTNNBIP1 CTTNBP2 CUBN CUZD1 CWF19L2 CXorf49 CYBA CYBB CYP1A1 CYP2J2 CYP39A1 CYP3A5 CYTH4 DACT1 DARS1 DARS2 DAW1 DCAF16 DCAF4 DCAF4L1 DCBLD2 DDIAS DDO DDTL DDX25 DDX43 DDX47 DDX51 DEDD2 DEMA1 DENND2C DEPDC7 DERA DGKE DHRS2 DICER1 DIPK1A DIS3L DLC1 DLG2 DLG3 DLL1 DLX2 DLX6 DMAC2 DNAH8 DNAI1 DNAJC22 DNAJC24 DOCK2 DOCK3 DOK1 DPEP3 DPP8 DPPA2 DPY19L2 DPY19L3 DPYSL3 DRC2 DRC9 DTHD1 DUSP19 DUSP5 DUT DYNC1I1 DYNC2H1 DYNLL2 DYNLT3 E2F7 ECT2L EDAR EEF1A2 EFCAB10 EFCAB11 EFR3B EGFL7 EHHADH EID2 EID2B EIF2B5 EIF2D EIF2S3B EIF3J EIF5 ELAPOR2 ELFN1 ELK3 ELMOD1 ELOVL2 EME1 EMILIN2 EML4 EML5 EML6 ENC1 ENDOD1 ENGASE ENHO ENOSF1 ENPEP ENTREP2 EPB41 EPB41L2 EPB41L5 EPC2 EPDR1 EPHX2 EPHX4 EPM2A EPS8L2 ERCC3 ERCC6L ETHE1 ETNK1 EXPH5 EYA4 EZR F2R F2RL1 F3 FAAP24 FAH FAM110A FAM111A FAM117A FAM131C FAM133A FAM135A FAM13C FAM167A FAM168B FAM169A FAM171B FAM184A FAM217A FAM217B FAM222A FAM227B FAM237B FAM241B FAM3C FAM50B FAM81A FAM9C FAN1 FANCA FANCL FASTKD1 FAXC FBLN5 FBXO16 FBXO17 FBXO2 FBXO27 FBXO3 FBXO41 FBXO43 FCF1 FCGBP FERMT1 FERRY3 FEZ1 FEZF1 FGD4 FGD6 FGF5 FGFBP3 FHAD1 FHOD1 FHOD3 FKBP5 FLNC FLT4 FMN1 FMNL1 FMNL3 FOSL1 FOXA1 FOXD2 FOXD4L5 FOXD4L6 FREM1 FRMPD4 FRYL FTCD FTSJ3 FUT4 FUT9 FZD1 FZD3 FZD5 FZD6 G0S2 GAB2 GAB3 GABARAPL1 GABBR1 GABRA1 GABRA3 GABRA4 GABRB1 GABRB2 GABRB3 GABRG1 GABRP GABRQ GAD1 GAGE1 GAGE10 GAGE12B GAGE12D GAGE12G GAGE13 GAGE2A GALM GALNT14 GALNT18 GALNT3 GALNT6 GALR1 GAREM1 GARNL3 GARRE1 GATD3 GATM GBX2 GCA GCC2 GCHFR GCNT1 GCSAM GDA GDAP1 GEMIN7 GEN1 GFI1 GINS2 GIPR GJA3 GJB2 GKAP1 GLB1L2 GLB1L3 GLI2 GLS2 GNAL GNB5 GNPDA2 GOLGA8A GOLGA8B GOLGA8H GOLGA8J GOLGA8K GOLGA8M GOLGA8N GOLGA8R GOLGA8T GON7 GPAM GPAT2 GPAT3 GPATCH1 GPER1 GPM6A GPR137 GPR142 GPR161 GPR173 GPR39 GPR52 GPR63 GPRASP1 GPRC5B GPRC5D GRAMD1B GRB14 GREB1L GRIA2 GRIA4 GRIP1 GRK3 GRM3 GRM8 GSAP GSE1 GSPT2 GTPBP10 GTSF1 GUF1 GXYLT1 H2AX H3-3B H3-5 H3C8 H4C3 H4C9 HAND2 HAUS5 HEPHL1 HESX1 HEY2 HEYL HHAT HIGD1B HLA-F HMGA1 HMGA2 HMMR HMSD HMX3 HNRNPUL1 HOMER2 HOOK1 HORMAD1 HOXA3 HOXA4 HOXA5 HOXA6 HOXA7 HOXB1 HOXB3 HOXB4 HOXB6 HOXD3 HOXD8 HOXD9 HRK HS3ST3A1 HS3ST3B1 HSD17B11 HSD17B14 HSD17B3 HSP90AA1 HSPA1L HSPB6 HSPB8 HSPD1 HSPE1 HSPG2 HTR1D HTR7 HYDIN ICA1 ICAM4 IFFO1 IFITM2 IFT27 IGDCC4 IGF2BP1 IGFBP6 IGSF1 IHO1 IL11 IL13RA2 IL1RAPL1 IL27RA IL32 IMMP1L IMP4 IMPACT INAFM2 INPP1 INPP4B INPP5A INPP5B INSYN2B INTS2 IQCH IQGAP2 IQUB IRF5 IRGQ ISL1 ISOC1 ITGA1 ITGA11 ITGA2 ITGA4 ITGA6 ITGAM ITGB6 ITPKA ITPKB ITPR3 ITPRID2 ITSN2 IVD JAG2 JAK3 JAKMIP2 JAM3 JAZF1 JDP2 JHY JPH1 KBTBD8 KCMF1 KCNA6 KCND2 KCNH3 KCNH5 KCNH7 KCNH8 KCNJ3 KCNJ8 KCNK6 KCNMB2 KCNN2 KCNN4 KCTD15 KCTD16 KDM4D KHDC1 KIAA0408 KIAA1549L KIF18B KIF21A KIF23 KIF5A KLF2 KLHL13 KLHL14 KLHL29 KLHL3 KLHL32 KMT2B KNL1 KRIT1 KRT15 KRT18 KRT8 LAMA2 LAMB3 LAMC2 LAMP3 LANCL1 LANCL2 LAT2 LAYN LCT LCTL LDAH LDHC LEF1 LEMD3 LEO1 LFNG LGALSL LHFPL4 LHX1 LHX6 LIAS LIN28B LIN52 LIN7A LIPE LIPT2 LLGL2 LMTK2 LONRF3 LOXL3 LPAR2 LPAR3 LRP4 LRRC24 LRRC37A LRRC37A3 LRRK2 LRRN4 LSG1 LSM14A LSR LTBP4 LVRN LYAR LYPD1 LYRM9 LYSMD2 M1AP MACROH2A2 MAGEA1 MAGEA10 MAGEA12 MAGEA2 MAGEA2B MAGEA3 MAGEA4 MAGEA6 MAGEH1 MAGI1 MAMDC2 MAML3 MAN2A2 MANEAL MANSC1 MAOA MAP2K3 MAP2K5 MAP3K2 MAP3K4 MAP3K9 MAP4K3 MAP7 MAPDA MAPKAP1 MAPKAPK3 MARK3 MBLAC1 MBNL3 MBOAT1 MCC MCIDAS MCM8 MCM9 MCOLN2 MCOLN3 ME3 MEAK7 MECOM MED12L MED13 MED21 MEGF10 MEGF11 MEI4 MEIOC MEIS2 MELTF MEPCE MERTK METAP1D MFAP3L MFSD11 MGAM MGAT5B MGLL MICAL2 MICALL2 MINDY2 MIS18A MKRN3 MKS1 MKX MLKL MLLT3 MLXIP MLYCD MMADHC MMP1 MMP10 MMP13 MMS22L MNS1 MOB3B MOCOS MOCS1 MPHOSPH6 MPHOSPH9 MPP3 MPP4 MPP7 MPV17L2 MPZL3 MRE11 MREG MRPS22 MRPS23 MRPS35 MRPS9 MSANTD1 MSANTD2 MSANTD4 MSL3B MSX2 MTCL3 MTHFS MTIF2 MTMR10 MTUS1 MTX2 MUC15 MVB12B MYCBP MYH16 MYH3 MYL4 MYLK4 MYO18B MYO5B MYO5C MYO7A MYOT MYRIP N4BP2 NAALAD2 NANOS1 NAP1L2 NAP1L3 NAP1L5 NAT10 NBEA NBPF4 NBPF6 NCAPD2 NCAPH NCBP2 NCBP2AS2 NCEH1 NDC80 NDRG2 NDRG4 NDST3 NDUFV3 NEB NECAP1 NEDD4L NEFH NEFL NELL2 NEMP2 NEO1 NEURL1 NFASC NFIA NFKBIB NFU1 NFXL1 NFYC NIFK NIPA1 NIPAL1 NIPAL2 NIPAL3 NIPSNAP3B NKPD1 NKX2-4 NLRP1 NLRP11 NLRP2 NLRP3 NME8 NME9 NMNAT3 NMRK1 NOG NOL11 NOL4 NOP14 NOP2 NOSTRIN NOXO1 NOXRED1 NPFF NPFFR2 NPHP3 NPIPA8 NR1H3 NR1H4 NRARP NRCAM NRDE2 NRG2 NRIP1 NRIP2 NRIP3 NSD2 NSF NSUN5 NSUN7 NT5DC1 NTM NTSR1 NUDT10 NUDT11 NUDT13 NUDT19 NUDT7 NUDT8 NUP62CL NXF2 NXF2B NXPE3 NXPH1 OARD1 OCIAD1 ODAD2 ODAD3 ODC1 OGN OIP5 OMD OPA3 OR2H2 OR3A1 OR3A2 OR8A1 OR8B2 OR8B3 OR8D1 OR8D2 OR8G5 ORC2 ORC3 OSBPL10 OSBPL11 OSBPL7 OSGIN1 OSTF1 OTULINL P2RY1 P2RY14 PAF1 PAGE2B PAIP2B PAK1 PALS1 PAN2 PANX3 PAPLN PAPOLA PAPSS2 PAQR6 PARP11 PARP8 PARVA PASD1 PATE4 PATJ PBX3 PCDHA11 PCDHAC1 PCDHAC2 PCDHB11 PCDHB13 PCDHB14 PCDHB15 PCDHB5 PCDHB6 PCDHGA10 PCDHGA3 PCDHGA4 PCDHGA5 PCDHGB1 PCDHGB2 PCDHGB3 PCDHGB5 PCGF5 PCLO PCNX2 PCOLCE PCTP PDCD2 PDCD2L PDE10A PDE3B PDGFA PDGFB PDGFRL PDSS2 PEAR1 PEG3 PEX1 PEX5L PEX7 PGAP4 PGM2 PHACTR1 PHACTR3 PHC1 PHKA1 PHLDB3 PI15 PIANP PIGW PIK3AP1 PIK3CG PILRB PIN4 PITPNC1 PITPNM2 PIWIL4 PKD2L2 PKIB PKP2 PKP4 PLA2G4C PLAAT1 PLAAT3 PLCB4 PLCH1 PLEK2 PLEKHA5 PLEKHB2 PLEKHG3 PLEKHG5 PLEKHH1 PLEKHN1 PLEKHO2 PLLP PLPPR5 PLS1 PM20D2 PMCH PMFBP1 PNLDC1 PNO1 POLE3 POLN POLQ POLR1B POLR2D POLR3K POMT2 POMZP3 POP4 POPDC3 POTEB3 POTEC POTEE POTEF POTEI POTEM POU3F2 POU6F2 PPARGC1A PPFIA2 PPHLN1 PPL PPM1K PPM1L PPM1N PPP1R13B PPP1R1C PPP1R26 PPP1R3B PPP2R2C PRAME PRDM11 PRDM13 PRDM6 PREX1 PREX2 PRKAA2 PRKCH PRKCI PRKCQ PRKCZ PRKD1 PROCR PROS1 PROSER3 PROX2 PRR11 PRR23E PRSS16 PRSS37 PRTG PSAPL1 PSD3 PSMB1 PSMC1 PSMC4 PSMC5 PSMD14 PTHLH PTPN18 PTPN20 PTPN4 PTPRZ1 PTRH2 PUS7L PWP2 PXN QRICH2 R3HDM1 RAB39A RAB3C RAB3GAP1 RAB9B RAD51 RAD51AP2 RAD51C RAD52 RADX RAET1E RAG1 RALB RALYL RANBP2 RAPGEF3 RAPGEF4 RASGEF1A RASGEF1C RASL10A RASSF2 RASSF5 RBM20 RBM42 RBM48 RBMS1 RBP7 RCAN3 RDM1 REDIC1 RELL1 REPS1 RESF1 REV1 RFLNA RFLNB RFTN2 RFWD3 RGPD4 RGPD5 RGPD6 RGS17 RGS9BP RHBDF2 RHOB RHOBTB3 RHOF RHOXF2 RHOXF2B RHPN2 RILPL2 RINL RIPPLY2 RMDN1 RMDN3 RNASEL RND1 RNF125 RNF128 RNF133 RNF148 RNF212 RNF217 RNFT1 RNLS ROBO3 RORA RORB RP1 RPA3 RPAP3 RPP40 RPS6KA4 RPS6KA6 RRAD RRAGD RRM2 RSAD1 RSBN1L RSKR RTBDN RTKN RTL5 RTN1 RTN4IP1 RUMY2 RUMY3 RUNDC3B RUNX3 RXYLT1 S100A16 S1PR5 SAA1 SALL3 SAMD12 SAMD13 SAMD15 SAMD3 SAMD4B SAMD5 SAP130 SAPCD1 SATB2 SAXO2 SBDS SCAND3 SCARF1 SCG3 SCN1A SCN2A SCN3B SCN8A SCNN1A SDHAF1 SEC14L1 SEC14L5 SEL1L3 SEMA3E SEMA4D SEMA4F SEMA6B SEMA7A SENP5 SERPINA1 SERPINB2 SERPINB7 SERPINB9 SERTAD1 SERTAD4 SERTM1 SESN3 SETD9 SFMBT1 SFXN3 SGK3 SH2B3 SH2D3A SH2D4A SH3BGRL2 SH3BP5 SH3GL3 SH3RF2 SHISA6 SHOC1 SIPA1L1 SKA2 SKAP2 SKIL SLAIN1 SLC10A1 SLC10A4 SLC10A5 SLC12A6 SLC13A3 SLC16A11 SLC16A3 SLC16A5 SLC16A9 SLC17A8 SLC22A15 SLC22A4 SLC23A3 SLC25A12 SLC25A13 SLC25A19 SLC25A21 SLC25A27 SLC27A2 SLC27A6 SLC2A14 SLC2A2 SLC2A3 SLC2A8 SLC30A1 SLC35D1 SLC35D2 SLC35F2 SLC35F5 SLC35G2 SLC40A1 SLC44A1 SLC44A5 SLC48A1 SLC4A8 SLC5A12 SLC5A6 SLC5A9 SLC67A2 SLC6A18 SLC7A2 SLC9A7 SLCO1A2 SLCO1B1 SLIRP SLITRK1 SLITRK3 SMAD3 SMAGP SMARCA2 SMARCE1 SMCO3 SMG9 SMIM10L1 SMIM13 SMIM5 SMLR1 SMPD4 SMPDL3A SNAP25 SNAPC5 SNF8 SNX10 SOBP SOHLH2 SORCS2 SORD SORL1 SORT1 SOX2 SP2 SP5 SP9 SPAG17 SPATA6L SPATS2 SPC25 SPCS3 SPDL1 SPDYA SPDYE3 SPESP1 SPHK1 SPIN2A SPIN4 SPINK5 SPMIP4 SPOPL SPOUT1 SPP1 SPR SPRED1 SPTBN4 SPTBN5 SPTLC1 SRRM5 SRSF8 ST3GAL5 ST3GAL6 ST6GALNAC2 ST8SIA5 STAG3 STARD8 STEAP1 STEAP1B STEAP2 STEAP3 STK26 STK32A STK33 STK38L STK39 STOX1 STPG1 STRIP2 STX11 STX1A STX3 STXBP2 STXBP4 STYK1 SUN3 SURF1 SURF2 SVIP SYBU SYCE1 SYCP2 SYNE1 SYNJ1 TACC3 TACR3 TADA2B TAF1C TAF9B TANC1 TAPT1 TARBP2 TARS3 TAS1R3 TAS2R19 TAS2R20 TAS2R3 TAS2R30 TAS2R31 TAS2R4 TAS2R43 TAS2R46 TAS2R5 TBC1D21 TBC1D30 TBC1D32 TBC1D3H TBC1D8B TBX1 TBX2 TC2N TCEAL8 TCEAL9 TCF24 TDP1 TDRD12 TDRD9 TEAD4 TEDC1 TENM3 TENT5D TERF2IP TES TEX12 TEX15 TEX9 TFCP2L1 TGFA TGM2 THBD THEM4 THSD1 THSD7A THYN1 TICRR TIGAR TIGD3 TIGD4 TIGIT TIMELESS TIMM50 TLE3 TLE6 TLK1 TLR6 TM6SF1 TMC6 TMCO4 TMEM117 TMEM128 TMEM139 TMEM145 TMEM150C TMEM156 TMEM163 TMEM182 TMEM185B TMEM200A TMEM216 TMEM229B TMEM237 TMEM242 TMEM243 TMEM33 TMEM38B TMEM45B TMEM51 TMEM88 TMOD1 TMOD2 TNFRSF10A TNFRSF10D TNFRSF11A TNFRSF25 TNFRSF8 TNFRSF9 TNIK TNRC6C TNS2 TOMM40 TOR4A TOX2 TP53I3 TP53TG3D TP53TG3F TP73 TPD52L1 TPK1 TPMT TPPP TPRG1 TPST1 TPTE TRAF1 TRAF3 TRHDE TRIM38 TRIM58 TRIM59 TRIM69 TRMT2B TRMT61A TRNP1 TRPM6 TRPV2 TSACC TSBP1 TSHZ3 TSLIG3B TSLIG3C TSN TSPAN12 TSPYL4 TSPYL5 TSR2 TSSK4 TTC21B TTC23 TTC8 TTLL9 TTN TTYH2 TUBB2B TUBGCP5 TWF1 TXK TYMS TYW1B UBA2 UBR1 UBR7 UBXN4 UCHL1 UGT8 ULBP1 ULBP2 ULBP3 ULK3 UNC13A UNC80 UNK UNKL URI1 USP28 USP43 USP44 USP45 USP51 VAMP8 VAT1L VDR VEPH1 VMA22 VN1R1 VRK1 VRK2 VSIG10 VTI1B VWA1 VWA5A VWDE WDR17 WDR18 WDR33 WDR62 WDR73 WDR87 WDR88 WIPF1 WIPF3 WNK2 WNT16 WNT3 WNT9A WSCD1 WT1 WWC1 WWOX XAGE1B XAGE2 XCL1 XK XKR6 XKR8 XKR9 XRCC1 XRCC2 XRCC3 YAF2 YBX2 YJEFN3 YPEL2 ZAR1 ZBBX ZBED8L ZBTB20 ZBTB26 ZBTB46 ZC2HC1C ZC3H12B ZC3H8 ZCCHC3 ZCCHC4 ZCRB1 ZCWPW1 ZDBF2 ZDHHC11 ZDHHC15 ZDHHC23 ZFAND4 ZFP14 ZFP30 ZFYVE28 ZGLP1 ZMAT1 ZNF10 ZNF100 ZNF107 ZNF112 ZNF114 ZNF141 ZNF165 ZNF180 ZNF208 ZNF214 ZNF215 ZNF221 ZNF224 ZNF225 ZNF227 ZNF23 ZNF235 ZNF260 ZNF280A ZNF280B ZNF283 ZNF30 ZNF304 ZNF334 ZNF33B ZNF367 ZNF383 ZNF404 ZNF45 ZNF483 ZNF488 ZNF507 ZNF516 ZNF518A ZNF519 ZNF540 ZNF546 ZNF566 ZNF569 ZNF570 ZNF571 ZNF573 ZNF582 ZNF595 ZNF597 ZNF599 ZNF607 ZNF610 ZNF620 ZNF630 ZNF652 ZNF664 ZNF680 ZNF689 ZNF697 ZNF721 ZNF726 ZNF732 ZNF780A ZNF780B ZNF782 ZNF792 ZNF800 ZNF804B ZNF827 ZNF83 ZNF835 ZNF836 ZNF852 ZNF862 ZNF90 ZNF92 ZNRF1 ZRANB3 ZSCAN12 ZSCAN23 ZSCAN25 ZSCAN31 ZSWIM5 ZWILCH ZWINT

Column: ADVS-12-e02269-s004.xlsx-Sheet4-Unnamed_3
Genes (8): CERS4 DLC1 EZR GRIA2 HOOK1 NEDD4L PDGFB ZNF827

Column: ADVS-12-e02269-s004.xlsx-Sheet4-Unnamed_5
Genes (655): A2M ACADM ACAT1 ACKR3 ACOT9 ACP1 ACSL4 ACTA2 ACTB ACTG1 ACTG2 ACTR10 ACTR3 ADH1A ADM ADSS2 AIDA AIF1 AKR1B1 AKR1C4 ALDH1A1 ALDOA ALOX5AP AMD1 ANG ANGPTL2 ANXA1 ANXA2 AP1S1 AP1S2 AP3S1 APOD APP ARF4 ARL4A ARMCX1 ARMCX6 ARPC3 ARPC4 ASAH1 ATF3 ATP5F1C ATP5PB ATP5PO ATP6V0E1 B2M B3GNT2 BORCS7 BRK1 BTBD1 BZW1 C12orf75 C1R C1S C3 C4B C5orf46 CACYBP CALD1 CASP4 CAT CAV1 CAV2 CCDC80 CCL15 CCL2 CCL3 CCL3L3 CCL4 CCL4L2 CCN1 CCN2 CCN5 CCNC CCNDBP1 CCNG1 CCNG2 CCNH CCT7 CCZ1 CD151 CD163 CD36 CD48 CD52 CD55 CD58 CD69 CD9 CDH11 CDKN1B CDRT4 CDV3 CEMIP CEP15 CFD CFH CGRRF1 CH25H CHMP5 CIAO2A CIDEC CILP CITED2 CKS1B CLDN11 CLIC4 CLIC6 CMTM1 CNBP CNIH1 CNIH4 CNPY2 CNTN1 COL10A1 COL11A1 COL12A1 COL14A1 COL1A2 COL3A1 COL5A2 COL6A3 COL8A2 COLEC12 COMMD10 COMMD6 COMMD8 COPS4 COPS8 COX7A1 CPA3 CPE CPQ CPVL CREG1 CRIM1 CRISPLD2 CRTAP CSRP2 CTHRC1 CTNNB1 CTSG CTSK CTSL CTSO CX3CR1 CXCL12 CXCL14 CXCL8 CXCR4 CYB5A CYBB CYP1B1 DAD1 DBI DCN DCTPP1 DDX47 DENND10 DIO2 DISC1 DKK3 DLD DNAJB6 DPM1 DPT DPYD DPYSL2 DPYSL3 DR1 DSE DUSP1 DYNC2LI1 ECM2 ECRG4 EEF1A1 EEF1B2 EEF1G EFEMP1 EGR1 EGR2 EIF1AX EIF1B EIF3M EIF4A1 EIF4E EIF4G2 EIF4H ELOVL5 EMC6 EMP1 EMP3 ENPP2 ENSA EPDR1 EPSTI1 ESD ETFA EVI2A EVI2B EXOSC10 F13A1 FABP4 FABP5 FAIM FAM162A FAM89A FAP FAT1 FBLN1 FBLN2 FBXO32 FCER1A FCER1G FCGR2A FGL2 FHL2 FILIP1L FKBP3 FMO1 FNDC1 FNTA FOLR2 FOS FOSB FRG1 FRZB FSTL1 FTH1 G3BP2 GABARAPL2 GADD45A GALNT1 GAS1 GASK1B GBP1 GEM GET1 GGH GJA1 GJB2 GLIPR1 GLRX3 GLT8D2 GNG10 GNG11 GNG12 GPHRA GPNMB GPR137B GPR183 GPR34 GPX7 GPX8 GREM1 GRP GSN GYPC H2AC25 H2AC6 H3-5 HAT1 HBA2 HBB HEBP2 HERPUD1 HIF1A HIKESHI HLA-DPA1 HLA-DQA1 HLA-DRA HM13 HMGB1 HMGN1 HMGN2 HNMT HNRNPA1 HNRNPA1L2 HOPX HOXB2 HPGD HSD17B11 HSD17B6 HSPA8 HTR2B HTRA1 ID2 ID3 IER3IP1 IFI16 IGF1 IGFBP6 IGFBP7 IGLL1 ISCA1 ISM1 ISY1 ITGB1 ITM2A ITM2B JAK1 JAZF1 JCHAIN JUN KDELR3 KIT KLF4 KLF6 KLHL20 KLRB1 KPNA2 KRT14 KRT17 KRT6B LAMA2 LAMB1 LAMP2 LDHB LEPR LGALS1 LGALS3 LGMN LHFPL6 LIPA LMBR1 LMBRD1 LOX LPL LRRC17 LSM3 LTAP1 LUM LXN LY96 LYPLAL1 LYZ MAFB MAMDC2 MARCKS MATN3 MBNL2 MCL1 MCTS1 MCUB ME2 METTL5 MFAP4 MFAP5 MGAT2 MGP MGST1 MGST3 MMADHC MMD MMP13 MMP7 MNDA MOB4 MORF4L1 MORF4L2 MRPL20 MRPL33 MRPL39 MRPL45 MRPS28 MRPS35 MS4A6A MSMO1 MSR1 MSRB3 MT1X MTPN MYC MYLK NACA NAT1 NCK1 NDN NDUFS4 NET1 NFE2L2 NGDN NINJ2 NMD3 NME7 NNMT NPTN NTAN1 OAT OGN OMD OPN3 OSBPL8 OSTC PALLD PAPSS1 PARP8 PCDH18 PCNA PDCD10 PDGFC PDGFRA PDGFRL PDK4 PFN2 PGAM1 PGAM4 PGK1 PHYH PIGF PIGY PIP PIP5K1A PJA1 PLAC9 PLAU PLAUR PLEKHF2 PLIN2 PLOD2 PLPP1 PLPP3 PLPP4 PLS3 PLSCR4 PMP22 PODN POLR2J2 POSTN PPA2 PPCS PPIA PPIAL4A PPIC PPP2CB PPP2R3C PRDX3 PRNP PROS1 PRRX1 PSMA1 PSMA6 PSMC1 PSMC4 PSMD10 PSMD6 PSMD7 PSMG1 PTGER4 PTGES3 PTGR1 PTHLH PTMA PTS RAB32 RABL3 RARRES1 RARRES2 RASD1 RBBP4 RBIS RBM4 RBM7 RECK REXO2 RGCC RGS1 RGS2 RHEB RIN2 RNASE1 RNASE6 RNF144A RNF145 RNFT1 RPL10 RPL10A RPL13A RPL17 RPL18A RPL21 RPL22 RPL23 RPL23A RPL26 RPL36A RPL36AL RPL37A RPL39L RPL7 RPL9 RPLP0 RPLP1 RPS11 RPS12 RPS15A RPS17 RPS21 RPS23 RPS25 RPS26 RPS27A RPS3A RPS5 RPS7 RPSA RTCA RTRAF S100A10 S100A4 S100A9 SAP30 SBDS SDCBP SDHAF3 SDHD SEC11C SEC23B SEC24D SELENOP SEMA3C SEPTIN11 SEPTIN7 SERPINE2 SERPINF1 SFRP1 SFRP2 SFRP4 SFT2D1 SGCE SGK1 SH3BGRL SHISA2 SLC12A2 SLC25A24 SLC25A5 SLC66A3 SLCO2B1 SLFN11 SNAI2 SNAP23 SNCA SNRPN SNX2 SNX3 SNX5 SNX7 SPARCL1 SPATS2L SPCS2 SPG21 SPON1 SPP1 SPRY1 SPRY2 SPTLC1 SRGN SRP14 SRP9 SRPX SSPN SSR2 STEAP1 STOM STX7 STX8 SUCLA2 SUGCT SULF1 SUMO2 SVEP1 SYF2 SYPL1 TAGLN TBC1D9 TCEA1 TCEAL1 TCIM TCP1 TCTN3 TGFBR2 THAP1 THBS1 THBS2 THBS4 THOC3 TIMP2 TIMP3 TIPRL TLR7 TM2D1 TM9SF2 TMED10 TMEM119 TMEM126A TMEM126B TMEM14A TMEM14B TMEM14C TMEM167A TMEM45A TMEM98 TNC TNFAIP6 TPI1 TPM1 TPM3 TPRKB TPSAB1 TPT1 TRA TRMT112 TSC22D1 TSPAN13 TSPAN3 TSPO TUBA1A TUBB3 TUBB6 TUSC3 TWSG1 TXNDC5 TXNIP TYROBP UBA3 UBB UBE2E1 UBE2E3 UBE2G1 UBE2L6 UGP2 UQCRC2 VAMP5 VBP1 VCAN VIM VKORC1 VPS25 VPS26C VPS29 VTCN1 WIPF1 WLS WTAP YAP1 YBX1 YBX3 YEATS4 YME1L1 YY1 ZFAND6 ZFP36 ZFP36L1 ZFP36L2 ZNHIT3
